Paper: PMC3869744
Gene lists read by software from the paper's tables and supplementary files (Rummagene). Names were converted to human gene symbols, whatever the organism studied; row order is not kept.

Column: pone.0083093.s005.docx-0-Unnamed_2
Caption: 0.036±0.013, P = 5.5×10−3 and SLC30A8 rs13266634 (β±S.E. = −0.042±0.021, P = 0.0438), respectively (**Table S1**)  Associations of SNPs with glucose related quantitative traits in healthy adolescents and adults.(DOCX)  Click here for additional data file
Genes (12): IGF2BP2 KCNJ11 KCNQ1 WFS1 HNF1B SLC30A8 ADAMTS9 CDKAL1 TCF7L2 JAZF1 HHEX NOTCH2

Column: pone.0083093.s010.docx-0-2
Caption: allele frequencies for most of the examined SNPs between the Chinese and European populations (**Table S6**)  Comparison of at-risk allele frequencies between the Chinese and European populations using the HapMap data.(DOCX)  Click here for additional data file
Genes (11): IGF2BP2 KCNQ1 WFS1 TCF7L2 NOTCH2 HNF1B CDKAL1 HHEX SLC30A8 JAZF1 ADAMTS9
